Paper: PMC6163557
Gene lists read by software from the paper's tables and supplementary files (Rummagene). Names were converted to human gene symbols, whatever the organism studied; row order is not kept.

Column: microorganisms-06-00078.nxml--MUC_Gene
Caption: PTS domains varies between mucins. The main features of these molecules are shown in **Table 1**  The Mucin (MUC) Gene FamilyMembrane Associated MucinsMUC1MUC3A/BMUC4MUC12MUC13MUC15MUC16MUC17MUC20MUC21Secreted gel-forming mucinsMUC2MUC5ACMUC5BMUC6MUC19Secreted non gel-forming mucinsMUC7MUC8MUC9
Genes (16): MUC2, MUC8, MUC15, MUC16, MUC20, MUC6, MUC17, MUC7, MUC12, MUC1, MUC5AC, MUC4, MUC19, MUC13, MUC21, MUC5B
